Paper: PMC10770357
Source: Rummagene, which extracts columns of genes from supplementary tables. Genes are given as human symbols even where the study used another organism, and not in the table's order.

Column: 42003_2023_5688_MOESM4_ESM.xlsx-CGC_genes-Supplementary_Data_1_Cancer-associated_genes_n_723_that_were_collected_from_the_Cancer_Gene_Census
Caption: Amazon Alexa. To address this, we developed an approach to crowdsource utterances for cancer-associated genes**1**  Supplementary Data 1
Genes (719): FOXO1 FCRL4 MAML2 TCF7L2 EXT2 JUN TAF15 GRIN2A MYOD1 HLA-A EZH2 CDKN2C MYD88 CSF1R HOXD11 KDM5C AXIN1 CDKN1A ATP1A1 DGCR8 REL POLG NSD2 NDRG1 STAG2 FANCC BMP5 COL2A1 CXCR4 PIK3CB MYH9 GPC5 MITF PHF6 FAS RFWD3 DDX5 GATA2 CRNKL1 STIL PLAG1 DCTN1 TPM4 FBXO11 JAK2 ACVR2A BCL7A BLM DAXX RGS7 FGFR3 RSPO3 MSH6 PSIP1 ROS1 HNF1A GNA11 ZRSR2 EBF1 NRAS FUS DDIT3 IKBKB ALDH2 SMARCE1 RALGDS ATR FH MSI2 SYK ERBB4 VTI1A CSF3R WT1 KLF4 RAD51B BCL11B TSC2 ARID1A HMGA1 N4BP2 EPHA3 IL6ST PBRM1 CPEB3 STK11 SDHC NACA EZR SNX29 CD79B FKBP9 RUNX1 KLK2 HOXD13 PRKAR1A TP63 PTPN13 GLI1 HNRNPA2B1 FSTL3 PTEN NRG1 FGFR1 MTCP1 PML ARID2 TFEB STAG1 CREB3L1 RABEP1 HOXA11 TLX3 UBR5 SBDS AKT3 PCM1 NKX2-1 PPFIBP1 TPM3 MAX U2AF1 PREX2 RARA BRD3 CUL3 ELL DCAF12L2 PTPN11 CDK4 CREBBP ZMYM2 P2RY8 GPHN PRDM16 RNF213 KDM6A MPL THRAP3 NCOR1 STAT3 PAX7 RGPD3 ZMYM3 IGH AKT1 FEN1 WAS CD79A CCND1 LPP GAS7 PIK3R1 PABPC1 HOXC13 PPM1D BCORL1 SKI KDSR SH2B3 PRKCB MNX1 CNTRL FLT4 HERPUD1 SUFU SF3B1 KAT6B TET1 MAP3K1 EP300 BRD4 BAX CTNNB1 CTNND2 EIF3E PLCG1 PRCC WNK2 ABI1 ZCCHC8 CNTNAP2 KMT2D NONO CTNND1 TCEA1 RPL22 TRA RSPO2 NCOA1 SIX2 MAFB CDH1 H4C9 LEF1 PATZ1 JAK3 IKZF1 BUB1B RAC1 SET CHST11 MUC4 TRIM27 PAX3 RECQL4 PMS2 CCND3 POU5F1 ERCC5 SETD1B PRF1 MUC16 ZFHX3 AFF1 TFE3 BRAF ZNF429 NUTM2A IGK EML4 GOPC PTPRK PALB2 FES ETV6 KIAA1549 CD28 ZEB1 TPR CIITA LZTR1 RMI2 NUP98 DNM2 CYP2C8 ELF3 BCL2L12 PIERCE2 POLE ARHGEF10L ANK1 PRDM2 PHOX2B ERCC2 SPOP FAM135B LRIG3 CIC SIX1 PRPF40B FOXO3 MLH1 KNSTRN NTRK1 SALL4 FAT3 B2M CSMD3 FNBP1 GMPS GNAS IGF2BP2 VHL ATP2B3 ACSL6 EIF1AX CEP89 MED12 RANBP2 HMGA2 CTCF PPP6C EPAS1 BTK BIRC6 FAT4 TFPT BCL9 NAB2 ABL1 CYSLTR2 TNFRSF14 SND1 BCLAF1 KDR ECT2L FLT3 EED ASPSCR1 FAT1 LCK TCF12 FIP1L1 FLI1 SLC45A3 CBLC PDGFRB MLLT3 ETV1 WWTR1 BRIP1 SS18L1 AR COL3A1 KRAS IGL BTG1 MLLT1 ELN BRCA1 CDKN1B ERCC3 KIF5B SSX1 NR4A3 PER1 EPS15 FOXP1 FCGR2B PTPRD POLD1 ATF1 EIF4A2 TSHR H3-3B LMNA CHD2 CDKN2A CASP8 ROBO2 SETBP1 CLTC KEAP1 CRTC1 SETDB1 ARNT SOCS1 SDHB TBX3 NTHL1 CD209 TGFBR2 TP53 CDH17 CREB1 TOP1 RPL5 TNFRSF17 CASP3 PAX8 NUTM2B CCR4 RBM15 NSD3 TRD FBXW7 RAP1GDS1 ZNF479 FAM131B H3C2 SH3GL1 CNOT3 SPECC1 CDX2 GPC3 AXIN2 KMT2C HOOK3 KLF6 ETNK1 PIK3CA STRN CD74 IRF4 LEPROTL1 BAZ1A BCL3 NBN CALR WDCP AMER1 RHOH MAP3K13 AKAP9 NTRK3 LRP1B MDM4 DDX3X ESR1 ERBB2 LSM14A BCL9L FOXA1 SUZ12 MYCL DDX6 BCL6 TNFAIP3 MYB OLIG2 MAF KCNJ5 COX6C SLC34A2 SFRP4 RB1 TRAF7 HEY1 CLIP1 ACVR1 CACNA1D MAP2K4 PPP2R1A ARHGAP26 MET TAL1 H3-3A RHOA FBLN2 CBFA2T3 NCOR2 NUP214 TENT5C TRIM24 CANT1 SRC CLTCL1 PAX5 SFPQ ARHGEF10 SMAD2 ITGAV NCOA2 NFIB SMO HOXA13 ATM FOXL2 ERG TRRAP APC CCR7 CDK12 HOXC11 AKT2 ZNF384 PWWP2A SOX21 KDM5A SRGAP3 DNMT3A RAD21 LATS1 PCBP1 PDE4DIP HSP90AB1 POT1 CDC73 KAT7 DROSHA BIRC3 NOTCH1 ZNRF3 DDR2 XPC HIP1 JAK1 CRLF2 PTPRB HLF NFE2L2 PBX1 MAP2K2 LCP1 LIFR MACC1 MLF1 GRM3 KIT WRN PTPN6 CEP43 BAP1 CCND2 FOXR1 CARS1 KAT6A KTN1 POLQ PTCH1 DICER1 AFF4 FANCE AFF3 CHCHD7 GATA1 ERCC4 NCOA4 CHEK2 RPL10 OMD YWHAE CDK6 SS18 PDGFB MSH2 ELK4 POU2AF1 ATIC MLLT6 ID3 LASP1 RPN1 ERBB3 QKI BMPR1A SMAD4 ETV5 DCC NUTM1 PTPRC ARAF CREB3L2 CD274 FHIT HSP90AA1 CBFB SGK1 FLCN MAPK1 PDGFRA CBL DDB2 SSX4 SDHA FGFR2 IL2 SMAD3 BCR ETV4 SRSF3 TAL2 RAF1 EPHA7 CARD11 ARID1B MGMT TBL1XR1 NSD1 TSC1 SMC1A JAZF1 SEPTIN6 PIM1 ARHGEF12 HIF1A FGFR4 PAFAH1B2 ELF4 PDCD1LG2 GOLGA5 CDH10 ACKR3 STAT6 LHFPL6 AFDN ACSL3 CAMTA1 FOXO4 MALT1 MECOM MUTYH LMO2 CCNE1 FLNA MYO5A XPA VAV1 FANCD2 ISX HOXA9 ALK TRB MAP2K1 CNBD1 FANCA ZNF521 CHIC2 EXT1 BCOR NBEA SMARCB1 LMO1 CEBPA MDM2 MSN FANCF TEC BCL11A ASXL2 FAM47C TCL1A NT5C2 BARD1 PRRX1 COL1A1 CCDC6 CASP9 SDHD NPM1 USP8 IRS4 NF2 EGFR NOTCH2 RNF43 RBM10 PICALM MYC LATS2 STAT5B NIN ATRX TMEM127 TMPRSS2 NFKB2 PPARG CTNNA2 XPO1 NCKIPSD HRAS BCL2 MYCN TERT FANCG SSX2 MRTFA KNL1 NFATC2 CRTC3 MEN1 BRCA2 LYL1 LARP4B BCL10 SEPTIN9 PRKACA CNBP ITK PRDM1 APOBEC3B SMARCD1 ZNF331 CUX1 PMS1 NUMA1 DNAJB1 SMARCA4 ERC1 RUNX1T1 FUBP1 NFKBIE USP6 SEPTIN5 ZBTB16 SDHAF2 MLLT11 SDC4 CCNB1IP1 CYLD GATA3 SETD2 SHTN1 TFG ABL2 MN1 CDH11 IL7R A1CF RET SOX2 MB21D2 DDX10 ASXL1 S100A7 WIF1 GNAQ NF1 RAD17 SRSF2 TLX1 MTOR CCNC PTPRT IDH1 ARHGAP5 TCF3 TRIM33 KMT2A TET2 TNC IDH2 USP44 PTK6 MYH11 DEK SIRPA CHD4 TFRC CLP1 MUC1 IL21R CBLB SPEN FEV EWSR1 MLLT10 TRIP11
